Paper: PMC6690969
Source: Rummagene, which extracts columns of genes from supplementary tables. Genes are given as human symbols even where the study used another organism, and not in the table's order.

Column: 41598_2019_47737_MOESM3_ESM.xlsx-Sheet1-Candidate_Gene
Caption: PA, and examined the directional regulation (up or down) of these genes (Supplementary Table **S3**)  Supplementary Table S3
Genes (11): ACADS ACSS2 DHCR7 ELOVL6 FASN FBP1 FDFT1 FDPS HMGCS1 PNPLA2 SC5D
